Paper: PMC10107240 (part 5 of 8)
Gene lists read by software from the paper's tables and supplementary files (Rummagene). Names were converted to human gene symbols, whatever the organism studied; row order is not kept.

Column: JMV-95-0-s001.xlsx-Table_S2-Unnamed_29
Caption: from patients with COVID‐19, published between December 2019 and January 2021 (Supporting Information: Table **Si**)  Supporting information  Click here for additional data file
Genes (320): A2M, AAK1, ABHD17A, ABI3, ACOT13, ACTG1, AHNAK, AHSG, AKR1B1, ALDH1B1, ALYREF, ANP32E, ANXA2, APOA1, APOA2, APOA4, APOC2, ARID1B, ARL2BP, ARPC5L, ATAD1, ATF7IP2, ATM, BACC1, BCAS2, BCKDK, BCL11B, BDH2, BIN1, BORCS5, BTN3A1, C11orf58, C1QBP, C3, C4BPB, C9orf78, CAMK2D, CAMK4, CARD11, CD2, CD247, CD3E, CD3G, CD4, CD5, CD7, CD74, CD8A, CD8B, CDC42SE2, CELF2, CEP350, CERS4, CFAP20, CFB, CGGBP1, CHMP3, CHMP7, CHTOP, CIRBP, CISD1, CLNS1A, CLPX, CMAS, COMMD4, COX5A, CP, CPSF6, CRIP1, CRKL, CSTB, CUZD1, CWC15, DAXX, DBN1, DDX23, DIMT1, DKC1, DNASE2, DOCK10, DPP4, DPY30, DR1, ECHS1, EIF1, EIF1B, ELAVL1, ELP6, EVL, EXOSC3, EXOSC9, FBP1, FCGR3A, FNTB, FUS, FYN, GIMAP1, GIMAP4, GIMAP5, GIMAP6, GIMAP7, GMFG, GNG5, GSK3B, GTF2E1, GTF2H1, GTPBP4, GZMB, GZMH, GZMK, GZMM, H2AC21, H2AX, H2AZ2, H2BC21, HABP2, HAUS1, HCLS1, HDAC2, HDDC3, HLA-B, HLA-DOB, HLA-DRA, HMGN4, HNRNPA0, HNRNPAB, HNRNPC, HNRNPD, HNRNPDL, HNRNPH1, HNRNPU, HOPX, HP1BP3, HRG, IDS, IL16, IL4I1, IRF2, ITGAL, ITIH1, ITIH2, JMJD6, KATNAL2, KGD4, KIAA0513, KIAA1143, KIF26B, KLHL34, LAP3, LCK, LEF1, LGMN, LIMD2, LMNA, LRRC25, LSM5, LSM8, LUM, LYSMD2, LZIC, MAPK13, MDN1, MECP2, MED14, MED4, MGAT4B, MICOS13, MIF, MIMS1, MRPL12, MRPL28, NAAA, NACA, NAP1L1, NCALD, NCOR2, NDUFA13, NDUFA7, NDUFAB1, NDUFB1, NIPSNAP1, NOP58, NOP9, NOSIP, NPM1, NT5C, NUCLEOLIN, OMA1, ORM2, PARP1, PDCD11, PDCD4, PDLIM2, PEA15, PEX3, PFDN5, PKP2, PLEKHA1, PMPCA, POLB, PON1, POTEF, PPIL2, PPP1R11, PPP3CC, PPP3R1, PRF1, PRKAB1, PRKACA, PRP4K, PRPF19, PRPF3, PRR5L, PSIP1, PTMS, PTPN4, PTPRCAP, PWP2, PYHIN1, RAB29, RALY, RANGAP1, RASSF1, RBM3, RBMX, RBMXL1, RBP4, RCL1, RECQL, RGCC, RGPD3, RPA3, RPF2, RPL10, RPL21, RPL23, RPL26L1, RPL28, RPLP1, RPS11, RPS15, RPS16, RPS25, RPS26, RPS4X, RPS6KA3, RRAS2, RSL1D1, RTF1, S100B, SAA4, SARM1, SATB1, SELENOH, SEPTIN1, SEPTIN6, SERPINB6, SERPINB9, SERPINC1, SERPIND1, SERPINE2, SETMAR, SF3A3, SF3B6, SGSH, SH2D1A, SH3BGRL3, SH3BP1, SH3KBP1, SKAP1, SLAMF6, SLFN5, SMARCA2, SNRNP27, SNRPC, SNU13, SNW1, SOAT1, SP1, SRP19, SRSF5, SSBP3, SUCLG2, SUMO2, SUMO3, TAF15, TASOR, TBX21, TCL1A, TCP11L1, TES, TF, TFG, THUMPD1, TLE5, TMA16, TMPO, TMX4, TPD52, TPRKB, TRA2A, TRA2B, TRMT61A, TTR, TUBB, TUBB4B, TUBB8, TXNL4A, U2AF2, UIMC1, UTP3, UTY, UXS1, XPC, YY1, ZC3H13, ZFYVE1, ZNF148, ZRANB2, ZSWIM8

Column: JMV-95-0-s001.xlsx-Table_S2-Unnamed_31
Caption: from patients with COVID‐19, published between December 2019 and January 2021 (Supporting Information: Table **Si**)  Supporting information  Click here for additional data file
Genes (554): AAAS, AAK1, AARSD1, ABAT, ABCF2, ABCF3, ABRACL, ADGRE3, ADGRG3, ADGRG5, AGTPBP1, AKAP11, AKAP8, AKAP9, AKT3, ALOX15, ALOX5, ALOX5AP, ALPL, AMPD3, ANTXR2, APOBR, APOL2, APOL3, APTX, ARGLU1, ARHGAP27, ARHGAP5, ARID1B, ARID3A, ARIH2, ARL6IP6, ARPC5L, ARSB, ASF1A, ASPSCR1, ATF7IP, ATOSA, AUP1, AVL9, BASP1, BCL2, BCLAF1, BDH2, BEND5, BIN1, BOD1L1, BRD3, BRD4, BRF1, BRI3BP, BRPF1, BTAF1, BTN3A3, BUD13, C8A, C9orf78, CA4, CACNA2D3, CAMK1D, CAMK4, CARD11, CARMIL2, CASC3, CCDC12, CCDC171, CCDC69, CCDC90B, CCNK, CCZ1, CD200R1, CD3E, CD3G, CD7, CD79A, CDC40, CDKN1B, CEBPZ, CENPC, CENPE, CENPF, CENPU, CEP250, CEP350, CEP97, CGAS, CHAC2, CHCHD5, CHCHD7, CIP2A, CLIC6, CLPTM1L, CMPK2, CNTRL, COBLL1, COMMD5, CPLANE1, CR1, CRACR2A, CRELD2, CRP, CSTA, CTAGE6, CUX1, CXXC1, CXorf38, CYP2S1, CYP4F3, CYTH4, CYTIP, DCAF11, DCTN6, DCTPP1, DDX18, DDX50, DDX55, DDX59, DENND2D, DERPC, DGKA, DHFR, DHX38, DIDO1, DIP2B, DMAP1, DNAH2, DNAJA4, DNTTIP2, DOP1B, DPF2, DPP8, DST, DUSP19, EBNA1BP2, EED, EGLN1, EIF1, EIF2AK2, EIF2B4, ENGASE, EPB41L2, EPSTI1, ERCC3, ERCC4, ERI1, ETV6, EXTL3, EZH2, FAM111A, FBXO38, FCHO1, FDFT1, FDX1, FERRY3, FGD2, FIP1L1, FKBP11, FLNC, FMR1, FOXP1, GABPB1, GATAD2B, GBP1, GBP5, GEMIN4, GIGYF1, GIMAP2, GIMAP6, GINS2, GLUL, GNG7, GOLGA1, GPAA1, GPALPP1, GPAT3, GPATCH8, GPSM3, GRAP, GTF2B, GTF2F1, GTF3C2, H6PD, HAUS1, HAX1, HBE1, HDAC3, HDAC4, HDDC3, HDGFL2, HEATR1, HEATR5B, HECTD1, HELZ2, HIP1R, HLA-A, HLA-C, HLA-DRB1, HMGB2, HMOX1, HPS5, HSD3B7, HSPA14, HSPA4L, HVCN1, IFI44, IFIT1, IFIT5, IGFLR1, IMPDH1, INPP4A, INTS12, INTS5, INTS7, IPCEF1, IRF2BP1, IRF2BP2, ISG20, ITPK1, JPT1, JUNB, KAT5, KATNA1, KDM3B, KHDC4, KIAA0586, KIAA1143, KIF15, KIF1B, KLHDC4, KMT2D, LAGE3, LBP, LEF1, LEMD3, LLGL1, LPCAT1, LRCH1, LRPAP1, LRRK2, MAD1L1, MAN1A2, MAN1B1, MAP3K1, MAP4K4, MAP7D1, MAPK9, MARCKSL1, MBD4, MCM6, MCMBP, MDC1, MED12, MED4, METTL15, METTL21A, MIB1, MIER1, MITD1, MKI67, MMP24OS, MMP25, MORC3, MPHOSPH10, MPP7, MRPL19, MRPL24, MRPL28, MRPL3, MRPL37, MRPL50, MRPL53, MRPL58, MRPS10, MRPS23, MRPS28, MRPS7, MSL1, MSL3, MTF2, MTFP1, MTMR9, MX2, MYBBP1A, MYO1A, MZB1, NAA25, NAA35, NAMPT, NARS2, NASP, NCDN, NCOA5, NDC80, NDRG3, NDUFAF2, NDUFV3, NELFB, NELFE, NFKB2, NFRKB, NFYB, NIFK, NIPBL, NKRF, NLRC4, NLRP1, NMNAT1, NOAZFP, NOC2L, NOL11, NOP58, NSL1, NSMCE3, NSUN5, NTMT1, NUFIP2, NUP35, OAS2, OAS3, OCIAD2, OGFR, OLR1, ORMDL1, OSBPL10, PALM2AKAP2, PANK2, PARP10, PARP12, PARP16, PBXIP1, PC, PCMTD1, PCNA, PCNP, PDCD11, PEAK3, PECR, PGAM4, PGK2, PGM3, PHF1, PHF10, PHF14, PHF6, PLAUR, PLD1, PLEKHA1, PLEKHM2, PM20D2, PNN, PNPO, POLDIP3, POLR2C, POLR2E, POLR3A, POM121C, POTEF, PPFIA1, PPHLN1, PPIL2, PPP1R10, PPWD1, PRAM1, PRG3, PRPF3, PRRC2A, PSPH, PTBP3, PTGR1, PTPMT1, PTPN2, PUM1, QRICH2, RAB26, RAB39A, RAB44, RAB6D, RAD9A, RANBP9, RASGRP4, RBBP6, RBCK1, RBL2, RBM12, RBM15, RBM22, RBM26, RBM6, RBP7, RCL1, RCSD1, RDH14, REL, RFC1, RFC4, RHBDF2, RIGI, RNASEH2B, RNF113A, RNF20, RNGTT, RPL36AL, RPL5, RPRD2, RPS23, RPS27, RPTOR, RRAS2, RRP1B, RSBN1L, RSRC1, RTF1, RTN4IP1, S100A9, S100P, SAFB2, SAMSN1, SARNP, SARS2, SATB1, SCAF11, SCAF4, SDAD1, SEMA4A, SEPTIN8, SERBP1, SETD1A, SFPQ, SGSH, SIKE1, SIRPA, SIRT1, SIRT3, SLC1A5, SLC35A5, SLC35F6, SLC4A1AP, SLC7A1, SLTM, SMARCD1, SMARCE1, SMC4, SMG1, SMG8, SNRPA, SNW1, SNX15, SORL1, SOS1, SP1, SP100, SPAG7, SPI1, SPR, SPTBN4, SQSTM1, SRA1, SRBD1, SRPK1, SRRM2, SRSF2, SRSF5, SSBP3, SSBP4, STAT1, STAU1, STK17B, STMN1, STMN2, STYX, SUDS3, SULT1B1, SYMPK, SYNE3, SYTL2, SYVN1, TAF10, TBC1D17, TBC1D2, TBCK, TCEAL5, TCOF1, TDP1, TGFBRAP1, THOC2, THOC7, THRAP3, THYN1, TIPE2, TLE3, TLE5, TMEM214, TMEM41A, TNFRSF10C, TNIP1, TNRC6B, TNS3, TOMM20, TPM2, TPR, TRABD, TRAF3IP3, TRAPPC1, TRAPPC14, TREM1, TREX1, TRIM33, TRIM38, TRIR, TSC1, TSLIG1, TTC7B, TWF1, TXLNA, TYROBP, UIMC1, UQCRQ, URB2, USF1, USP39, UTP15, UTP20, VAMP8, VPS13D, VWA3B, WAC, WBP11, WDFY2, WNK2, XAF1, XPC, XPO6, XRCC1, XRCC4, YIF1B, YIPF5, YLPM1, YTHDF1, YTHDF2, ZC3H11A, ZC3H12D, ZC3H13, ZC3H18, ZC3H4, ZFP2, ZFYVE16, ZFYVE26, ZMAT2, ZMYND8, ZNF177, ZNF24, ZNF318, ZNF326, ZRANB2

Column: JMV-95-0-s001.xlsx-Table_S2-Unnamed_32
Caption: from patients with COVID‐19, published between December 2019 and January 2021 (Supporting Information: Table **Si**)  Supporting information  Click here for additional data file
Genes (625): ABCB7, ABCC3, ABHD11, ABI1, ABI3, ACAT2, ACOT13, ACSBG1, ACTB, ACTBL2, ACTG1, ACTR1A, ACY1, ADAMDEC1, ADCY6, ADGRG1, AGA, AHSG, AK1, AK3, AKR1B1, AKR1C1, AKR7A2, AKT1, ALAD, ALDH3A2, ALDOA, ALKBH5, ALOX12, ANAPC4, ANK1, ANXA11, AP1M1, AP1S1, APOA2, APOC2, APOC3, APOF, APOH, APRT, ARF1, ARF5, ARF6, ARHGAP1, ARHGAP10, ARHGAP18, ARHGAP6, ARHGEF7, ARL1, ARL6IP5, ARL8B, ARMH3, ARPC3, ARR3, ARRB1, ATG2B, ATIC, ATP5F1B, ATP5F1C, ATP6V0A2, ATP6V0D2, AZU1, BCCIP, BCL2L1, BDNF, BIN2, BLMH, BLOC1S3, BLVRA, BLVRB, BNIP2, BPGM, BRD7, BTD, BTK, C19orf33, C1QBP, C1R, C4A, CA1, CA13, CA2, CAPN1, CAPZA2, CARHSP1, CARMIL1, CAT, CAVIN2, CCDC92, CCDC9B, CCL5, CD109, CD226, CD36, CD9, CDC42, CDKN1A, CERS2, CFL1, CFL2, CKB, CLC, CLDN3, CLDN5, CLIC4, CLTC, CLU, CMTM5, CNDP2, CNST, COG2, COPE, COPS7B, COQ9, CORO1B, CORO1C, COX5A, COX6A1, COX7A2L, CPEB3, CRADD, CREG1, CRKL, CSNK1G1, CTAG1B, CTNNBL1, CTSA, CTTN, CXCR4, CYB5R3, CYBC1, CYCS, CYFIP1, DAAM1, DAB2, DBN1, DBT, DCPS, DCTD, DCTN4, DCTN5, DDOST, DENND3, DERL2, DHRS7, DIABLO, DMTN, DNAJB6, DNM1, DNM1L, DNPH1, DOK2, DPY19L1, DPYSL2, DRAP1, DSTN, DUSP22, DYNLRB1, DYNLT1, EEF1A1, EEF1B2, EFNB1, EGF, EHD3, EIF3D, EIF4A2, ELAVL1, ENDOD1, ENO2, ENO3, ENOPH1, EPDR1, EPHX2, EPM2AIP1, ERBIN, ESD, ESYT2, ETF1, EXOC3L4, EXOSC2, F13A1, F13B, FAM177A1, FAM234A, FARSB, FBLL1, FERMT2, FERMT3, FEZ2, FHIP2B, FHOD1, FKBP1A, FKBP2, FKBP8, FLNA, FRMD4B, FUCA1, FXN, GABARAPL2, GALK2, GAMT, GAS2L1, GATM, GCSAML, GCSH, GDAP2, GDI1, GFM2, GGA1, GLRX3, GMFB, GMFG, GNA13, GNAQ, GNAZ, GNB5, GP1BA, GP1BB, GP5, GP6, GPAT4, GPI, GSK3B, GSPT1, GSTM3, GSTP1, GTPBP1, GUCY1B1, GUSB, H2AZ2, H2BC13, H4C9, HADHA, HBA1, HBB, HBD, HBG1, HDAC1, HDHD2, HIGD2A, HINT2, HK1, HLA-B, HLA-DQA1, HM13, HPR, HPRT1, HRG, HSD17B12, HSD17B4, HSPA6, IBA57, IDH2, IDH3B, IDS, IFT25, IGF2BP2, IKBKB, IL18, ILK, ILKAP, IMPA1, INF2, INPP5A, IRAG1, ISOC1, ISYNA1, ITGA2B, ITGA6, ITIH4, ITM2B, ITPA, IVD, JAK2, KALRN, KATNAL1, KATNAL2, KCMF1, KIAA0513, KNG1, KXD1, LAMB1, LAMTOR2, LAT, LDLRAP1, LGALSL, LIN7C, LMAN2, LOXL3, LRRFIP2, LSM1, LSM12, LSM3, LUM, LY6G6F, LYN, LYPLA2, LZIC, MAN2C1, MANF, MAP3K6, MAP3K7, MAPKAP1, MAPKAPK2, MAVS, MBP, MCU, MFF, MFSD2B, MGLL, MICU2, MIF, MIX23, MKNK1, MMAA, MMRN1, MPIG6B, MPL, MPP1, MRPL12, MT-ATP6, MT-CO2, MT-ND1, MTA1, MTCH1, MTHFD1, MTMR12, MTURN, MYL6, MYLK, MZT2A, NAA40, NACA, NAP1L1, NAP1L4, NAXE, NCK2, NCOA7, NDUFA13, NDUFA6, NDUFA8, NDUFAB1, NDUFB10, NDUFB3, NDUFS3, NDUFS4, NDUFS8, NEURL2, NEXN, NFATC2IP, NFKBIE, NHLRC2, NID1, NID2, NIPSNAP3A, NLRX1, NRAP, NRAS, NRGN, NUDT2, NUP43, OLA1, OXA1L, PACC1, PANX1, PARVB, PCSK6, PDE5A, PDGFB, PDGFD, PDIA5, PDK2, PDLIM1, PDLIM5, PEBP1, PECAM1, PF4, PF4V1, PFKP, PGLYRP2, PGS1, PHKA2, PIGN, PITPNC1, PKHD1L1, PKM, PLEK, PLEKHF1, PLS3, PLXNA4, PLXNC1, POLR3E, PON1, PPAT, PPBP, PPIF, PPP1CB, PPP1R3E, PPP2R5E, PPP3R1, PRAF2, PRDX6, PREB, PRKACA, PRKAR1A, PRKAR1B, PRKCQ, PRKG1, PRMT3, PRPS1, PRUNE1, PRXL2A, PSMA5, PSMA6, PSMA7, PSMB3, PSMC6, PSMD7, PSMG1, PSMG3, PSMG4, PTBP1, PTGR2, PTP4A2, PTP4A3, PTPRA, PTPRE, PTRH2, PURA, PURB, PYGB, PYM1, PZP, RAB1A, RAB34, RAB37, RAB3A, RAB4B, RAB5A, RAB5B, RAB5C, RAB6A, RAB6B, RAB7A, RAB9A, RABIF, RAC1, RALB, RALGAPA1, RAP1B, RAP1GAP2, RAP2B, RAPGEF2, RARRES2, RASA3, RASGRP2, RBM24, RBP4, RBPMS2, RETREG2, RFLNB, RGCC, RGS10, RHD, RHEB, RHOC, RHOF, RIPOR1, RIT1, RNF11, RNF14, RPA3, RPIA, RPL18A, RPL19, RPL32, RPL35A, RPS11, RPS12, RPS14, RPS15, RPS16, RPS4X, RTCA, RTN2, RTN4, RUNX3, SAR1A, SCAMP4, SCCPDH, SCFD1, SCRN3, SDC4, SEC22B, SEPTIN2, SEPTIN5, SERPINA5, SERPINB1, SERPIND1, SERPINE1, SERPINE2, SERPINF2, SFN, SGTA, SH2D1A, SH3BGRL2, SKAP2, SLA2, SLC25A10, SLC25A15, SLC25A5, SLC25A6, SLC27A1, SLC2A1, SLC44A2, SLC4A1, SLC9A9, SLC9D1, SMARCAD1, SNCA, SNRPD1, SNRPN, SNUPN, SNX3, SPARC, SPCS1, SPG11, SPTB, SRC, SRRM1, SSBP1, ST13, ST6GAL1, STAM, STAT5A, STK39, STOM, STX11, STX16, STXBP1, STXBP2, SULT1A1, SVEP1, SYK, SYTL4, TAGLN2, TARS3, TC2N, TEFM, TF, TGFB1, THG1L, TIMM17B, TJP2, TLN1, TMA7, TMED8, TMEM63A, TMUB2, TMX3, TNS1, TOM1L2, TPST2, TPT1, TRA2B, TRAPPC2, TRAPPC4, TREML1, TRIM23, TRPC6, TST, TTC39B, TTR, TUBA1C, TUBA4A, TUBA8, TUBB, TUBB1, TUBB4B, TUBB8, TUBG1, TXNDC12, TXNL4B, TYMP, UBA52, UBA7, UBASH3B, UBE2D1, UBE2D3, UBE2K, UBE2L3, UBE2V1, UBE3B, UBXN1, UBXN4, UBXN7, UEVLD, UFM1, UGGT1, UNC13D, URM1, USH1C, VAPB, VASP, VCL, VDAC1, VDAC2, VDAC3, VIL1, VPS25, VPS26B, VPS4A, VWF, WASF2, WASF3, WDR48, WIPI1, YIF1A, YWHAE, YWHAG, YWHAH, ZFAND2B, ZFYVE21, ZMPSTE24, ZYX

Column: JMV-95-0-s001.xlsx-Table_S2-Unnamed_34
Caption: from patients with COVID‐19, published between December 2019 and January 2021 (Supporting Information: Table **Si**)  Supporting information  Click here for additional data file
Genes (50): AGT, ALDOA, APOA5, ARHGDIB, B4GALT1, CALR, CD163, COL6A3, CORO1A, DAG1, DDT, DEFA3, EEF1A1, FAH, FBLN5, H2AC25, H2BC15, H3C1, HSP90AB1, HSPA1B, HSPA5, ICAM1, IGFBP2, LCP1, LDHB, LTA4H, MRC1, MSN, NRP1, P4HB, PIGR, PSMA5, PSMA6, PSMB3, PSMB4, S100A8, S100A9, SAA2, SERPINB1, SFTPB, SOD2, SPARCL1, TALDO1, TIMP1, TKT, TNC, VWF, WARS1, YWHAE, YWHAG

Column: JMV-95-0-s001.xlsx-Table_S2-Unnamed_35
Caption: from patients with COVID‐19, published between December 2019 and January 2021 (Supporting Information: Table **Si**)  Supporting information  Click here for additional data file
Genes (11): ACSL6, AHSG, APOA2, CFHR4, CRTAC1, FETUB, IGFALS, IGFBP3, PGLYRP2, PI16, TF

Column: JMV-95-0-s001.xlsx-Table_S2-Unnamed_37
Caption: from patients with COVID‐19, published between December 2019 and January 2021 (Supporting Information: Table **Si**)  Supporting information  Click here for additional data file
Genes (309): ACCS, ACIN1, ACYP2, ADA2, ADGRG1, AFG1L, AP5M1, APCS, APOBEC3A, APOBEC3G, APOL1, APOL3, ARAP1, ARGLU1, ARHGEF18, ARL6IP4, ARRB2, ATF7IP, BAZ1A, BCLAF1, BST2, CBX3, CCN2, CD2, CD5L, CDKN2AIP, CELF1, CELF2, CENPC, CFB, CMPK2, CMTM7, CMTR1, CNNM4, CNPY3, CNTRL, COA6, COG6, COL9A2, CSF1R, CWC27, CX3CL1, CXCL10, CXCL11, DAPP1, DAXX, DCK, DDX10, DDX21, DDX23, DDX60, DDX60L, DERPC, DHPS, DHX16, DHX58, DMAP1, DNAAF1, DOCK7, DTX3L, EARS2, EDF1, EIF2AK2, EIF4A3, EPN2, EPS8, EPSTI1, EXOSC6, FAHD1, FBXO6, FES, FETUB, FGA, FGD2, FGL2, FILIP1, FLNA, FUBP1, FYB1, FYTTD1, GADD45GIP1, GBP1, GBP4, GBP5, GCH1, GLYR1, GNL2, GP2, GPLD1, GPS2, GRAMD4, GZMB, H1-10, HCLS1, HELZ2, HERC5, HERC6, HERPUD1, HEXD, HMGB2, HMGN2, HNRNPC, HP, ICAM1, IDO1, IFI16, IFI35, IFI44, IFIH1, IFIT1, IFIT2, IFIT3, IFIT5, IL4I1, INO80, INTS13, INTS7, IRF8, IRF9, ISG15, ISG20, JUNB, KCNAB2, KDM5A, KIF3C, KMT2A, LAIR2, LCP2, LILRA2, LILRA5, LIPE, LRRFIP2, LSG1, MANEA, MANF, MAP7D1, MEFV, MFAP1, MGME1, MICAL1, MKI67, MNAT1, MT1X, MT2A, MX1, MX2, NADK, NCOA5, NIPBL, NMI, NOL7, NOL8, NSRP1, NT5C3A, NT5DC3, NUB1, NUP50, OAS1, OAS2, OAS3, OASL, OCLN, OPRPN, ORC3, ORC6, ORM2, PANK2, PARP12, PARP14, PARP9, PCBP3, PFKFB3, PHF1, PHIP, PHLDB3, PHRF1, PIK3AP1, PIK3R3, PLCD3, PLEK, PLEKHO1, PLSCR1, PML, POLR2G, POP1, PPIAL4F, PPIG, PRKAR1A, PRKRIP1, PRODH, PROZ, PTMA, PTPN18, PTPN2, PTPRE, QKI, RAB21, RAB34, RAB35, RAB9A, RBBP6, RBM12B, RBM15, RBM15B, RBM22, RBMX2, RBP4, RELB, RERE, RFX5, RIGI, RIN3, RIOK2, RNF213, RNGTT, RPS6KA4, RRAGA, RRAGC, RRP1B, RSAD2, SACK1B, SAFB, SAFB2, SAMD9L, SAMSN1, SEH1L, SELL, SEMA7A, SENP1, SERPING1, SHKBP1, SLC43A3, SLTM, SMCHD1, SMN1, SNIP1, SNRNP27, SP100, SP110, SPATA6L, SPATS2L, SPTY2D1, SRCAP, SRPRA, SRRM2, SRSF3, STAT1, STAT2, STBD1, STIM2, STX18, STX2, SUB1, SYF2, SYK, TAB3, TAF5L, TCOF1, TDRD7, TERF2IP, TF, TGFB1, THEMIS2, THRAP3, TIPE2, TLE3, TLK2, TMEM237, TNFSF10, TPR, TRAPPC14, TRIM21, TRIM22, TRIM38, TVP23B, TYK2, U2SURP, UBE2J1, UBE2L6, USP18, VRK2, VWA8, WARS1, WAS, WBP4, WDR36, WIPF1, WWC3, WWTR1, XRN1, YTHDC1, ZAP70, ZBP1, ZC3H13, ZC3H18, ZC3HAV1, ZER1, ZFAND6, ZFYVE21, ZMAT2, ZMYND8, ZNF22, ZNF28, ZNF512B, ZNF592, ZNF687, ZNRD2, ZRANB2, ZRSR2

Column: JMV-95-0-s001.xlsx-Table_S2-Unnamed_38
Caption: from patients with COVID‐19, published between December 2019 and January 2021 (Supporting Information: Table **Si**)  Supporting information  Click here for additional data file
Genes (292): AAMDC, ABCA13, ABI1, ACOT1, ACTR3B, ACY1, ADAM10, ADH1C, ADH5, ADI1, ADIRF, ADRM1, AFG2B, AFG3L2, ALDH3B1, ANKEF1, ARL6IP5, ARMC10, ARMC6, ATG4C, ATOX1, ATP5PD, ATP7A, BAG4, BANF1, BCAS3, BLOC1S1, BLOC1S3, BLOC1S5, BLOC1S6, BORCS8, BRAF, BTF3L4, CAB39L, CALML3, CALML4, CALML5, CAPN2, CAPN5, CAPNS1, CCDC32, CCT6A, CDHR3, CERT1, CHMP2A, CHP1, CIB1, CMIP, CMTM4, COA3, COA4, COMMD1, COMMD8, COMMD9, COPS9, COX5A, COXFA4, CTH, CTNNBIP1, CXADR, CYB5A, CYB5R1, CYSTM1, DBI, DCPH1, DDHD2, DDX19B, DFFB, DHRS1, DHRS9, DNAAF10, DNAJC5, DRC3, DRC8, DTNBP1, DYNC1LI2, DYNC2LI1, ECD, EEF1B2, EIF2B5, ELAC1, ELAPOR1, ELOVL1, ELP6, EMC7, ENTPD3, ERBB2, ERGIC3, ERLEC1, F11R, FAM162A, FAM177A1, FER1L6, FHIP1A, FYCO1, GID8, GLOD4, GNA11, GNAI1, GNAS, GNG12, GNMT, GON7, GSKIP, GSTP1, HDDC2, HEATR6, HID1, HNMT, HPGD, HSBP1, HSD17B12, HSPA4, HSPBAP1, HUS1, HYPK, IFT20, IGF2BP3, ITGB1, ITGB6, ITM2B, KLC4, LAMTOR5, LDHB, LGALS9C, LIAT1, LIN9, LMAN1, LRRC42, LRRC57, LSM3, LSM5, LYPD2, MAGT1, MAL2, MAPK9, MCFD2, MEAK7, MIEN1, MME, MMP10, MOCOS, MPI, MRPL12, MRPL41, MRPL50, MSTO1, MTPN, MUC16, MUC5AC, MYCBP, MYL1, MYL6, NAP1L1, NAPG, NDRG2, NDUFA8, NDUFA9, NDUFAB1, NDUFB10, NDUFB4, NENF, NIBAN1, NIF3L1, NMRAL1, NPEPL1, NPEPPS, NUBP2, PDCD6IP, PDE8B, PDIA5, PDRG1, PDXDC1, PEA15, PET100, PEX19, PFDN1, PFDN5, PGLS, PGRMC1, PGRMC2, PI4K2A, PIH1D1, PKIG, PLEKHG7, PLPBP, PLS1, PMF1, PMS1, POLR2D, POLR2I, POMP, PPM1H, PRKAA1, PROM1, PSMB7, PSMC1, PSMC3, PSMD2, PSMD3, PTER, R3HCC1, RAB38, RABAC1, RABL3, RALA, RELCH, RELL1, RHOB, RNF126, RNF181, RPL10A, RPL36, RPLP1, RPLP2, RPS2, RPS26, S100A11, S100A14, S100A16, S100A6, SAMM50, SAR1B, SCOC, SDHAF2, SELENOM, SFXN2, SH2D3A, SIAE, SKP1, SLC15A2, SLC16A7, SLC25A5, SLC44A4, SMIM22, SNTN, SRPRB, STAMBP, STEAP4, STK25, STK39, STOML2, SYAP1, SYNE3, SYNJ2BP, TATDN3, TBC1D17, TBC1D8B, TBL2, TCP1, TECR, TLN2, TM9SF1, TMBIM1, TMCO4, TMED2, TMED5, TMEM87A, TOM1, TOR1AIP2, TOR2A, TPD52, TRPV4, TSC22D1, TSG101, TUSC2, TXN2, TXNDC12, UBA5, UBE2G2, UBL4A, UBR3, UBTD1, UCHL3, UMAD1, URM1, UROS, USE1, VAMP3, VAMP8, VANGL1, VANGL2, VBP1, VPS37A, VPS37C, VTI1B, VWA2, WDSUB1, WNK2, YWHAB, ZC3HAV1L, ZFAND1

Column: JMV-95-0-s001.xlsx-Table_S2-Unnamed_40
Caption: from patients with COVID‐19, published between December 2019 and January 2021 (Supporting Information: Table **Si**)  Supporting information  Click here for additional data file
Genes (147): ACP3, AGT, ALDOA, ALDOB, AMBP, ANG, APMAP, APOE, APOF, AZGP1, B2M, BPGM, C1QC, C1RL, C1S, C4BPA, C4BPB, C5, C7, C9, CAMP, CAT, CD14, CDHR2, CFB, CFD, CFHR5, CFI, CKM, CLU, COL6A3, CORO1A, CP, CPB2, CPN1, CPN2, CRP, CSF1R, CST3, CTRB2, CTSG, CYB5R4, DEFA1, DEFA3, DYNC1H1, EFEMP1, ELANE, F10, F5, F7, F9, FGA, FGB, FGG, FGL1, FTL, GGH, GPX3, H2AC11, H2AC12, H2AC14, H2AC18, H2AC20, H2AC25, H2AC4, H2AC6, H2AC7, H2AJ, H2BC12, H2BC12L, H2BC13, H2BC14, H2BC15, H2BC18, H2BC4, H2BC5, H2BC9, HBD, HBG1, HBG2, HSP90AA1, HSP90B1, HSPA5, IL6ST, ITIH4, JCHAIN, KRT16, KRT2, LBP, LCN2, LCP1, LDHA, LGALS3BP, LOC102723407, LRG1, LYZ, MAGEB1, MAN1A1, MASP2, MBL2, MMRN1, MPO, NINL, OAF, ORM1, PCOLCE, PFN1, PIGR, PKM, PLTP, PRDX2, PROCR, PROS1, PSMA3, PSMA4, PSMB1, PTGDS, RARRES2, RBP4, REG3A, RNASE1, S100A12, S100A8, S100A9, SAA1, SAA2, SAA4, SELL, SERPINA1, SERPINA10, SERPINA3, SERPINF1, SERPING1, SFTPB, SLC4A1, SLK, SON, SVEP1, TGFBI, TIMP1, TKT, TNC, TPI1, UBAP2L, VCAM1, VWF, ZNF518A

Column: JMV-95-0-s001.xlsx-Table_S2-Unnamed_41
Caption: from patients with COVID‐19, published between December 2019 and January 2021 (Supporting Information: Table **Si**)  Supporting information  Click here for additional data file
Genes (26): ADCY9, AHSG, ASH1L, CETP, CFP, CLEC3B, COL12A1, CRISP3, EIF5B, F13B, GPI, GSN, HRG, IGFALS, IGFBP3, IL33R, ITIH2, LCAT, LTF, NRAP, PARP9, PGLYRP2, PROZ, PSRC1, SHBG, VSIG4

Column: JMV-95-0-s001.xlsx-Table_S3-Unnamed_1
Caption: from patients with COVID‐19, published between December 2019 and January 2021 (Supporting Information: Table **Si**)  Supporting information  Click here for additional data file
Genes (83): AURKA, AURKB, BIRC5, BRCA2, BUB1, BUB1B, CCNA1, CCNA2, CCNB1, CCNB2, CCNE1, CCNE2, CDC20, CDC25A, CDC25C, CDC45, CDC6, CDC7, CDCA5, CDCA8, CDK1, CDT1, CENPA, CENPE, CENPF, CENPI, CENPK, CENPM, CENPU, CGN, CHEK1, CLSPN, DNA2, E2F1, E2F7, ERCC6L, ESCO2, ESPL1, EXO1, FBXO5, FOXM1, GINS1, GINS2, GINS4, GTSE1, HJURP, HMMR, KIF18A, KIF20A, KIF23, KIF2C, MAD2L1, MCM10, MCM2, MCM4, MCM6, MND1, MYBL2, NCAPG, NCAPG2, NCAPH, NDC80, NEK2, NUF2, OIP5, ORC1, ORC6, PLK1, PLK4, POLE2, PTTG1, RAD51, RRM2, SKA1, SMC2, SPC25, TERT, TOP2A, TPX2, TYMS, UBE2C, WEE1, ZWINT

Column: JMV-95-0-s001.xlsx-Table_S3-Unnamed_3
Caption: from patients with COVID‐19, published between December 2019 and January 2021 (Supporting Information: Table **Si**)  Supporting information  Click here for additional data file
Genes (103): AURKA, AURKB, BIRC5, BRCA1, BUB1, BUB1B, CCNA1, CCNA2, CCNB1, CCNB2, CCNE1, CCNE2, CDC20, CDC25A, CDC25C, CDC45, CDC6, CDCA5, CDCA8, CDK1, CDKN2A, CDKN2C, CDT1, CENPA, CENPE, CENPF, CENPI, CENPM, CENPN, CENPU, CENPW, CHEK1, CLSPN, DHFR, DMC1, E2F1, E2F2, E2F7, ERCC6L, ESCO2, ESPL1, EXO1, FBXO5, FEN1, FKBP6, FOXM1, GINS1, GINS2, GMNN, GTSE1, H2AC14, H2AC4, H2AC6, H2BC11, H2BC12, H2BC13, H2BC14, H2BC17, H2BC21, H2BC5, H2BC9, HJURP, HMMR, KIF20A, KIF23, KIF2C, LPIN3, MAD2L1, MCM10, MCM2, MCM4, MCM6, MND1, MYBL2, NCAPG, NCAPH, NDC80, NEK2, NUF2, OIP5, ORC1, ORC6, PARD3, PKMYT1, PLK1, PLK4, POLE2, PRDM9, PRKAR2B, PTTG1, RAD51, RMI2, RRM2, SKA1, SPC24, SPC25, TERT, TEX15, TOP2A, TPX2, TYMS, UBE2C, ZWINT

Column: JMV-95-0-s001.xlsx-Table_S3-Unnamed_5
Caption: from patients with COVID‐19, published between December 2019 and January 2021 (Supporting Information: Table **Si**)  Supporting information  Click here for additional data file
Genes (7): CDC6, CLSPN, DDIAS, FAP, HMGA2, ORC1, PNPT1

Column: JMV-95-0-s001.xlsx-Table_S3-Unnamed_6
Caption: from patients with COVID‐19, published between December 2019 and January 2021 (Supporting Information: Table **Si**)  Supporting information  Click here for additional data file
Genes (156): ANAPC11, APBB1, ARF1, ARL3, AURKAIP1, BABAM1, BBS4, BCL2L1, CALR, CARM1, CDC16, CDK2AP2, CDK4, CDK5R1, CDK5RAP3, CDK9, CDKN1A, CDKN1B, CDKN1C, CDKN2A, CDKN2C, CELSR1, CEP290, CEP70, CETN2, CHMP1A, CHMP4B, CHMP6, CNOT12, CNTROB, CRADD, CTNNB1, CTSH, CUL7, CUL9, DAPK3, DCTN2, DCTN3, DHCR24, DYNLL1, E2F4, E4F1, ECRG4, EFHC2, ERN2, FAM107A, FBXW5, GADD45A, GADD45GIP1, GAS1, GAS2, GNAI1, GPSM2, HAUS4, HAUS5, HMGN5, HRAS, HSP90AA1, HSPA1A, HSPA1B, HSPA2, INCENP, INSR, JTB, KLF4, KLHDC8B, KLHL22, LAMTOR2, LAMTOR4, LAMTOR5, LRP5, MAD1L1, MAP9, MIF, MLF1, MLST8, MUS81, MYC, NAA10, NABP2, NEK10, NEK11, NEK2, NFE2L1, NHERF1, NINL, NLE1, NOP53, NPM2, NUMA1, OBSL1, ODF2, OVOL1, PARP3, PCBP4, PCNT, PHB2, PIN1, PKD1, PLK2, PLXNA1, PPP1R9B, PPP2R1A, PPP2R3B, PRMT1, PRMT2, PRMT5, PRNP, PSMA7, PSMB1, PSMB10, PSMB3, PSMB4, PSMB5, PSMB6, PSMC3, PSMC5, PSMD13, RAB11FIP4, RAD9A, RANBP1, RBX1, RCC1, RGCC, RHOB, RHOC, RIDA, RPL23, RPL26, RRAGA, SCRIB, SEMA3C, SGSM3, SMPD3, SOX2, SPTBN1, SSNA1, STK11, STMN1, STOX1, SYF2, TAOK2, TFDP1, TOM1L1, TP73, TPRA1, TRIAP1, TRIP13, TSG101, TUBA1A, TUBB4B, UNC119, WEE1, YWHAG, ZFYVE19, ZNF830

Column: JMV-95-0-s001.xlsx-Table_S3-Unnamed_7
Caption: from patients with COVID‐19, published between December 2019 and January 2021 (Supporting Information: Table **Si**)  Supporting information  Click here for additional data file
Genes (71): BACH1, BCL6, BIRC5, BMP6, BTG2, CAMK2N1, CCL2, CCNJL, CDKN2D, CENPU, CRNN, CXCL8, DCUN1D3, DOT1L, DUSP1, EDN1, EREG, ERN1, EVI2B, FAP, FLNA, FTH1, FTL, GADD45B, GPR132, HAMP, HEPHL1, HIF1A, HMOX1, HPN, HSPA1A, HSPA1B, IFNG, IL10, IL1A, IL1B, IL6, INHBA, IRF1, JUNB, LILRB1, MAP3K11, MKI67, MLLT3, NBN, NOTCH1, PDGFRB, PHLDA1, PICALM, PIM3, PLAGL1, PLK3, PPP1R15A, PRKCB, PTPRC, RMI2, RUNX3, SCAND3, SDCBP, SIPA1, SKA1, SLC11A1, SLC31A2, SLC39A8, SPHK1, STAT3, SUN2, TGFB1, THBS1, TUBA4A, UBE2D1

Column: JMV-95-0-s001.xlsx-Table_S3-Unnamed_8
Caption: from patients with COVID‐19, published between December 2019 and January 2021 (Supporting Information: Table **Si**)  Supporting information  Click here for additional data file
Genes (9): ANKRD31, BMP7, BTG4, CCNB3, CENPS, CETN2, DRD2, DYNLL1, EFHC2

Column: JMV-95-0-s001.xlsx-Table_S3-Unnamed_9
Caption: from patients with COVID‐19, published between December 2019 and January 2021 (Supporting Information: Table **Si**)  Supporting information  Click here for additional data file
Genes (19): ALOX15B, BCL6, BMP6, BTG2, CAMK2N1, CENPU, CXCL8, DUSP1, EPGN, EREG, FLNA, FTH1, HEPHL1, IL1A, IL1B, NDEL1, PDGFRB, SLC11A1, SPDYA

Column: JMV-95-0-s001.xlsx-Table_S3-Unnamed_10
Caption: from patients with COVID‐19, published between December 2019 and January 2021 (Supporting Information: Table **Si**)  Supporting information  Click here for additional data file
Genes (19): CCL2, FAP, FBXO6, HERC5, HLA-G, IFNG, ISG15, MDK, MT2A, MYBL2, NUPR1, NUSAP1, PML, PSMB9, PSME2, TBCE, TPX2, UBD, UBE2L6

Column: JMV-95-0-s001.xlsx-Table_S3-Unnamed_11
Caption: from patients with COVID‐19, published between December 2019 and January 2021 (Supporting Information: Table **Si**)  Supporting information  Click here for additional data file
Genes (23): AP2M1, BIRC5, CARM1, CCNB2, CDC20, CDKN1A, E2F2, ESPL1, FOXM1, GTSE1, HLA-A, LMNA, MAPK3, MYBL2, PKMYT1, PSMF1, RAB1B, SKA1, SPC24, TGFB1, TPX2, TUBA4A, TUBB4B

Column: JMV-95-0-s001.xlsx-Table_S3-Unnamed_13
Caption: from patients with COVID‐19, published between December 2019 and January 2021 (Supporting Information: Table **Si**)  Supporting information  Click here for additional data file
Genes (102): ACD, AJUBA, ANAPC1, ANAPC10, BABAM1, CCND2, CCNE1, CDC20, CDC25B, CDC45, CDK4, CDKN2A, CDT1, CENPH, CENPM, CENPT, CEP131, CEP41, CEP72, CEP78, CHEK1, CHEK2, CKS1B, CNOT12, E2F5, EMD, FEN1, FKBPL, GINS2, GMNN, HAUS1, HAUS5, HAUS8, HERC5, IFIT1, ISG15, KPNA2, LIG1, MAD1L1, MAD2L1, MCM2, MCM3, MCM4, MCM5, MCM6, MIS18A, MNAT1, MX1, MYBL2, MYC, NCAPH2, NDC80, NHP2, NPM1, NUP188, NUP35, NUP88, NUP93, OPTN, ORC5, PARD6A, PCBP4, PCNA, PLCG1, POLA1, POLD2, PRIM1, PRIM2, PRMT1, PSMB10, PSMB9, PSME1, PSME2, PTTG1, RAD17, RAD51, RAD51C, RANGAP1, RFC4, RGCC, RPA1, RPA3, RPS27, RPS27A, RUVBL1, RUVBL2, SFI1, SYCE1, TERT, TP53, TUBB4A, TUBG1, TUBG2, TUBGCP4, TUBGCP5, UBA52, UBA7, UBE2L6, USP18, VRK1, WRAP53, ZNF385A

Column: JMV-95-0-s001.xlsx-Table_S3-Unnamed_14
Caption: from patients with COVID‐19, published between December 2019 and January 2021 (Supporting Information: Table **Si**)  Supporting information  Click here for additional data file
Genes (46): AHCTF1, ARID3A, BARD1, BLZF1, BRCA2, CCNA1, CCNE2, CCP110, CDKN2B, CDKN2C, CENPE, CEP135, CLASP2, CLIP1, CNEP1R1, DNA2, DYRK1A, E2F2, E2F3, EP300, GADD45A, HAUS4, LEMD3, LIN54, LMNB1, MAPK1, NDEL1, NEK6, NEK7, NIPBL, NUP153, PLAGL1, PPP1CB, PPP1R12A, PRKAR2B, PSMA6, RAB1A, RB1, RMI1, RPA4, STAG1, STAG2, SYCP2, SYNE1, TAOK1, UBE2D1

Column: JMV-95-0-s001.xlsx-Table_S3-Unnamed_16
Caption: from patients with COVID‐19, published between December 2019 and January 2021 (Supporting Information: Table **Si**)  Supporting information  Click here for additional data file
Genes (5): CCNA1, CDKN1A, NBN, RBBP8, RMI2

Column: JMV-95-0-s001.xlsx-Table_S3-Unnamed_17
Caption: from patients with COVID‐19, published between December 2019 and January 2021 (Supporting Information: Table **Si**)  Supporting information  Click here for additional data file
Genes (24): CCNB1, CCNB2, CDC20, CDC45, CDK1, CDKN2A, DTL, ESPL1, FOXM1, GINS2, GMNN, HMMR, MAD2L1, MND1, MYBL2, NCAPG, NEK2, NUF2, PKMYT1, PTTG1, SNRPG, SPC25, ZBTB32, ZWINT

Column: JMV-95-0-s001.xlsx-Table_S3-Unnamed_18
Caption: from patients with COVID‐19, published between December 2019 and January 2021 (Supporting Information: Table **Si**)  Supporting information  Click here for additional data file
Genes (10): CDKN2B, EIF2AK2, HERC5, IFIT1, ISG15, MX1, NEDD4, PLAGL1, RIGI, RPA4

Column: JMV-95-0-s001.xlsx-Table_S3-Unnamed_22
Caption: from patients with COVID‐19, published between December 2019 and January 2021 (Supporting Information: Table **Si**)  Supporting information  Click here for additional data file
Genes (45): AAAS, AKAP9, ARID3A, CDKN1B, CENPC, CENPE, CENPF, CENPU, CEP250, CNTRL, DHFR, DIDO1, EIF2AK2, GINS2, GTF2F1, HAUS1, HDAC3, HLA-A, IFIT1, KAT5, LEMD3, MAD1L1, MCM6, MDC1, MX2, NDC80, NIPBL, NSL1, NUP35, PCNA, POLR2C, POLR2E, POM121C, RAD9A, RBL2, RFC1, RFC4, RIGI, RPL5, RPS23, RPS27, SMC4, STAT1, TPR, UIMC1

Column: JMV-95-0-s001.xlsx-Table_S3-Unnamed_23
Caption: from patients with COVID‐19, published between December 2019 and January 2021 (Supporting Information: Table **Si**)  Supporting information  Click here for additional data file
Genes (45): ACTR1A, ANAPC4, AP1M1, AP1S1, ARF1, CDKN1A, EIF4A2, FKBP1A, HDAC1, NUP43, PPP1CB, PPP2R5E, PRKACA, PSMA5, PSMA6, PSMA7, PSMB3, PSMC6, PSMD7, RAB1A, RAC1, RGCC, RPA3, RPL18A, RPL19, RPL32, RPL35A, RPS11, RPS12, RPS14, RPS15, RPS16, RPS4X, SFN, TGFB1, TUBA4A, TUBB, TUBB4B, TUBG1, UBA52, UBA7, UBE2D1, YWHAE, YWHAG, YWHAH
